Paper: PMC5764773
Gene lists read by software from the paper's tables and supplementary files (Rummagene). Names were converted to human gene symbols, whatever the organism studied; row order is not kept.

Column: v1.xml-Table_1-Unnamed_0
Genes (5): GAPDH ITGB1 PTK2 PXN VCL
